Paper: PMC13786678
Source: Rummagene, which extracts columns of genes from supplementary tables. Genes are given as human symbols even where the study used another organism, and not in the table's order.

Column: 12964_2026_3152_MOESM4_ESM.docx-5-Gene
Genes (7): TP53INP2, ULK1, GPSM1, ATG4B, RUBCN, PRKN, TBC1D17
